Paper: PMC8820025
Source: Rummagene, which extracts columns of genes from supplementary tables. Genes are given as human symbols even where the study used another organism, and not in the table's order.

Column: main.pdf-5-Criteria
Genes (8): CD82, CKLF, MIEN1, NUCLEOLIN, POLR3F, POLR3G, POLR3H, TBL1XR1
